Paper: PMC11475474
Gene lists read by software from the paper's tables and supplementary files (Rummagene). Names were converted to human gene symbols, whatever the organism studied; row order is not kept.

Column: fnut-11-1409344.nxml-Table_2-Gene
Genes (5): CD163, SIRT1, SIRT3, SOD2, TFAM
